Paper: PMC5520850
Gene lists read by software from the paper's tables and supplementary files (Rummagene). Names were converted to human gene symbols, whatever the organism studied; row order is not kept.

Column: cr201731x2.xlsx-Sheet1-gene_symbol
Caption: Click here for additional data file
Genes (656): AAAS AACS ABCC1 ABCC6 ABHD3 ABTB2 ACACA ACOT7 ACSF3 ACTN1 ADARB2 ADCY6 ADGRA2 ADGRD1 AFAP1 AFMID AGAP1 AGFG2 AHSA1 AKT2 ALG1 AMBRA1 AMD1 AMFR ANKFY1 ANKRD27 ANXA2 ANXA7 AOPEP AP2A2 AP3S2 APBA3 APEH APLP2 ARFGEF2 ARHGEF10L ARHGEF18 ARHGEF19 ARHGEF28 ARHGEF7 ARID1A ARL15 ARSG ASCC1 ASPH ASS1 ASXL1 ATG10 ATP13A3 ATP1B3 ATP2B4 ATP6V0A1 ATP9A ATXN7 AUH AURKA AURKB AXIN1 AXL B3GNT3 BABAM1 BAZ2A BBX BCAR3 BCAS3 BCKDHB BCR BNC2 BRAT1 BRIP1 BZW2 C2CD3 C2CD5 CA5B CABIN1 CACNA2D1 CAMSAP1 CAMSAP2 CAMTA1 CAPN2 CARNMT1 CBFA2T2 CCAR1 CCDC134 CCNB1 CCNE2 CDIN1 CDS2 CELSR1 CEP128 CEP192 CEP72 CEPT1 CHAF1B CHID1 CHRFAM7A CHURC1-FNTB CLN3 CLPB CLPX CLSTN1 CLU CNN2 CNOT7 CNTROB COG3 COL25A1 COL5A1 COL7A1 COLGALT1 COMMD1 COPG1 COPS6 COQ4 CPEB3 CPLANE1 CPNE8 CPSF2 CPT1A CREB3L2 CREM CRIM1 CSGALNACT1 CTBP1 CTBP2 CYSTM1 DAG1 DAGLB DDAH1 DEAF1 DENND1B DENND2B DENND4B DGKI DHDDS DHTKD1 DHX34 DHX40 DHX8 DHX9 DIP2B DIP2C DIS3L2 DLG1 DLG5 DMD DNAAF5 DNAAF9 DNAJC11 DNAJC3 DNASE2 DNM2 DOCK1 DOHH DPP8 DPY19L1 DTNB DUSP12 DYNC1H1 DYRK1A EARS2 ECSIT EHD2 EHMT1 EIF3C EIF3CL EIF3H EIF3I EIF4G3 ELF4 ELP6 EML6 ENAH ENGASE EPHB4 ERBIN ERI3 ETFA EXOC6B EXOSC1 EXTL3 EZH1 EZH2 FAM114A2 FAM120A FAM13A FAM169A FAM193B FAM53B FANCA FANCI FANCL FBXL16 FBXL19 FBXL6 FBXO24 FBXO4 FBXW7 FBXW8 FCHO2 FCSK FKBP10 FKBP8 FMNL3 FNIP1 FNTA FOCAD FOXJ3 FOXK1 FZD3 GABRE GANAB GARNL3 GATAD2A GCN1 GEMIN5 GLB1 GLI3 GLIS3 GMIP GMPS GNA11 GNAQ GNB1 GNB1L GOLPH3 GPD2 GPHRB GPR156 GRAMD1B GRB10 GRB2 GRHPR GRIN2D GSE1 GTF2F2 HAUS5 HDAC4 HEATR5A HECTD4 HGS HGSNAT HIBADH HIPK3 HMGCR HPCAL1 HSPA9 HSPG2 HTRA1 HTT IARS1 ICMT IFI30 IKBKB IL11 IL15RA IL6R IMMP2L INO80 IPO11 IPO9 IQGAP1 IQSEC1 ITCH ITPK1 ITPR1 JARID2 JMJD8 KANSL1 KCNH1 KCNQ1 KDELR2 KDM4B KDM6A KIAA1191 KIF26A KIFC3 KLHDC4 KLHL2 KLHL29 KMT2C KMT5C KPNA6 LAMA5 LARP4B LARS2 LCOR LCORL LDLR LDLRAD4 LHFPL2 LIAS LIG1 LLGL2 LMBR1 LMF1 LMO7 LRP5 LRP6 LRP8 LRPPRC LRSAM1 LRWD1 LUZP2 LYPLA1 LZIC MAD1L1 MAN2A1 MAP3K10 MAPK14 MAPKBP1 MARCHF6 MARK2 MARK4 MAST3 MAZ MCM2 MCTP2 MCU ME1 ME3 MED13L MEI1 METTL17 MFN2 MFSD8 MGA MGAT4B MGAT5B MGRN1 MLH3 MLLT1 MLLT10 MOB1A MOCOS MPRIP MRC2 MROH1 MRPL48 MRRF MTDH MTHFD1L MTNAP1 MTPAP MYCBP2 MYO9B NAXD NCAPD2 NCAPD3 NCOA2 NCOR1 NDC1 NDST1 NDUFA10 NDUFAF1 NDUFB5 NFAT5 NFIA NME7 NMT1 NOM1 NOTCH1 NPDC1 NPHP4 NR4A3 NRF1 NRIP1 NUP133 NUP155 NUP188 NUP88 NYAP2 OGDH OSBPL10 OSBPL1A OXCT1 P4HB PACS1 PALLD PAN3 PAPSS1 PARP12 PARVB PASK PCCA PCID2 PCNX2 PCNX3 PCSK6 PDE2A PDE7B PDE8A PDIA5 PDK1 PEPD PEX5 PEX6 PGS1 PHKB PI4KB PICALM PIGT PIP5K1C PKD1 PLAUR PLEKHB2 PLPBP PNPLA2 POC1A POLE POLE2 POLR3A POM121 POM121C POP1 PPME1 PPP1CB PPP1R12C PPP2R3B PPRC1 PRKCI PRKD3 PRKX PRSS21 PSEN1 PSMB7 PSMG3 PTPN13 PTPN14 PUM1 PXMP2 QRICH2 QSER1 QTGAL R3HDM1 RAB28 RAB2A RAB31 RAPGEF1 RAPGEF6 RASIP1 RAVER2 RBBP5 RBM33 RBM5 RCL1 RECQL4 RERE RFC4 RGL3 RNASET2 RNF126 RNF13 RNF170 RNGTT RNPEP RPAP1 RPAP2 RPL13 RPL18A RPN2 RPS6KC1 RRP12 RSBN1 RTN3 RTN4 RUFY1 SAE1 SAFB SCAMP4 SCAP SCARA5 SCARB1 SCARF1 SCD5 SCMH1 SDHB SEC24B SEC61A1 SEMA3A SEMA3C SEMA4B SEMA4C SEPTIN9 SEZ6L2 SFMBT1 SFMBT2 SFXN2 SFXN5 SH2B3 SH3RF3 SHISA4 SHKBP1 SHPRH SIRAL2 SLC11A2 SLC12A9 SLC1A5 SLC22A23 SLC23A2 SLC25A43 SLC29A2 SLC30A5 SLC36A1 SLC37A3 SLC39A8 SLC49A4 SLC7A2 SLC7A6 SLC9A8 SLC9D1 SLCO3A1 SLCO4A1 SMAD6 SMOC1 SMYD3 SNED1 SNX14 SNX27 SNX29 SOAT1 SPATA6 SPECC1 SPG21 SPINDOC SQSTM1 SRCAP SRI SRRM1 SS18L1 SSH1 SSH2 ST3GAL3 ST7 STRADB STX6 SUFU SUGP1 SULT4A1 SVOPL SYMPK SYPL1 TADA2A TANGO6 TARBP1 TBC1D14 TBCD TCF12 TCF25 TECPR1 TECPR2 TENT4B TEX10 TEX2 TEX29 TGFBR3 TGIF2-RAB5IF THADA THAP4 THOC5 THSD4 TIMMDC1 TLCD4 TLK2 TLN1 TMCC1 TMEM184B TMEM230 TMEM245 TMEM91 TNPO1 TNPO3 TNRC18 TNRC6A TNS3 TNS4 TPCN1 TPST1 TRA2B TRABD2A TRAF2 TRAF5 TRAPPC10 TRAPPC8 TRIM14 TRIM37 TSEN2 TSPAN14 TTC13 TTC7A TTF2 TUBD1 TUBG1 TUBGCP3 TYW1 TYW1B UBA2 UBAC2 UBAP2 UBAP2L UBE2J2 UBE2K UBE2R2 UBE3C UBE3D UBE4B UBP1 UBQLN1 UBR1 UGGT1 URI1 USP32 USP34 USP36 USP4 USP45 USP6NL UTP20 VASP VPS13A VPS50 VWCE WDFY3 WDR27 WDR37 WDR4 WDR41 WDR45B WDR70 WDR91 XPO1 YY1 ZBTB44 ZBTB46 ZC3H11A ZC3H18 ZC3H7B ZDHHC4 ZDHHC8 ZDHHC9 ZNF277 ZNF420 ZNF512 ZNF532 ZNF562 ZNF567 ZNF680 ZNF746 ZNF778 ZNF827 ZNF841 ZNFX1 ZP3 ZSWIM4 ZSWIM6 ZYG11A

Column: cr201731x3.xlsx-ribosome_associated_circRNA-gene_symbol
Caption: Click here for additional data file
Genes (344): ABHD6 ABI1 ACADVL ACOT2 ACSF3 ACTR10 ADAM9 ADARB1 ADARB2 ADGRD1 ADPGK AHSA1 AMBRA1 AMD1 ANKRD11 ANKS1A ANKZF1 AOPEP AP3S2 ARHGAP10 ARHGEF19 ARNT ARPC1B ARPC4 ASAP1 ASB13 ASPH ATAD2 ATP1B3 ATP2A1 ATP5F1C ATP6V1A ATR ATXN7 AXIN1 BANP BAZ2A BRAT1 BRF1 BUD23 C21orf58 C3 C8orf76 CACNA2D3 CAMSAP1 CANX CAPN15 CASK CASP8AP2 CBFA2T2 CCNT2 CCT4 CDC14A CDIN1 CDK5RAP1 CDS2 CELSR3 CEP192 CEP72 CIRBP CLUH CNOT2 COA1 COL4A5 COP1 CORO1C CPS1 CRIM1 CSPP1 CTBP2 CTDSPL2 CTSB CYFIP2 DAB2 DAG1 DAGLB DDX21 DENND1A DENND1B DENND4B DHDDS DHTKD1 DIP2C DOCK1 DOP1B DTL EED EHBP1L1 EML3 ENGASE ERI3 ETFA EXTL3 FAF1 FAM120A FAM193B FAM53B FANCA FARSA FBXO30 FBXW8 FCHO2 FGF12 FGFR1 FHOD1 FIP1L1 FKBP8 FMNL3 FNTA G3BP2 GLIS3 GNB1 GOLGA3 GPATCH2L GPC5 GPHRB GSE1 GUCD1 H2AZ2 HGSNAT HMG20B HNRNPUL1 HPCAL1 HPS5 HYCC1 IDH3B IFT122 IFT81 IGF1R IMMP2L INCENP INPP5A ITPKC KANSL1 KDM2A KDM4B KDM4C KDM6A KIF1B KLHL8 KLRG2 KSR1 LAMA5 LANCL1 LARP4B LCOR LDLRAD4 LHPP LIG1 LMBR1 LRP5 LRRC41 LRRFIP1 LUC7L LZIC MAN1A2 MAN2C1 MANBA MAP2K5 MARK2 MARK4 MAZ MCM5 MCOLN2 MCTP2 MCU ME1 MEI1 MFSD2A MGA MGAT5B MLLT1 MPHOSPH9 MPRIP MPZL1 NACC2 NADK NAE1 NDC1 NDRG3 NFATC2IP NINL NME1-NME2 NPHP4 NPRL3 NRIP1 NUP160 NUP210 OBSCN OGDH P4HB PACS1 PAN3 PBX4 PCNX2 PDE8A PDIA5 PDK1 PFKFB4 PGS1 PHKB PI4KB PIK3R3 PIP5K1C PKN1 PKN2 PLAUR PLEKHA7 PLXNA1 POLR2A POLR2J2 PPARGC1B PPOX PPP1CB PPP1R12C PPP1R13L PPP4R3A PPP6R3 PPRC1 PRKAR1B PRPF19 PSMC3 PSMG3 PTPN12 PTPN2 RAB11FIP5 RAB3D RAB6A RACK1 RASIP1 RAVER2 RBM5 RCBTB2 RCL1 RECQL4 REPS2 RICTOR RIMKLB RNF4 RNLS RNPEP RPA2 RPS6KC1 RRN3 SAE1 SBF2 SBNO2 SCAP SCMH1 SDHB SEC16A SEMA3C SEPTIN9 SETD2 SFMBT2 SH3RF1 SIPA1L3 SLC12A3 SLC12A9 SLC25A37 SLC30A5 SLC35E2B SLC7A2 SLC7A5 SLC9D1 SLCO3A1 SLCO4A1 SLF2 SMARCA5 SMG6 SMOC1 SMYD3 SNTB2 SORT1 SPECC1 SRCAP SS18L1 SSH2 STAC STRADA STRN4 SUGP1 SUPV3L1 TBCD TEAD1 TELO2 TEP1 TET3 TEX10 TFAP4 TFRC THADA THOP1 TLCD1 TMEM109 TMEM116 TMEM120B TNPO1 TNS4 TOMM40 TOR3A TPPP TPST1 TRA2B TRABD2A TRAF2 TRAPPC10 TRAPPC12 TRIP4 TRPM7 TSC2 TSNAX TSPAN12 TTC28 TUSC3 UBA52 UBAC2 UBAP1 UBAP2 UBE2J2 UBQLN1 UCKL1 UGGT1 UPF1 URI1 USP33 USP36 VASP VPS13D VPS33B VWA8 WDFY1 WWC1 WWP2 XPO5 XPO6 YY1AP1 ZBTB46 ZDHHC13 ZNF124 ZNF562 ZP3 ZSWIM6 ZYG11A

Column: cr201731x4.xlsx-Sheet1-Gene_name
Caption: Click here for additional data file
Genes (18): ATP5PD ATXN2 BRWD1 CDK14 CIT CUL1 DGKB ERVMER34-1 GCN1 HEATR5A HP1BP3 KDM1A MYO15B OAZ1 TM9SF3 TMEM245 TOR1B USP9Y
